Gene lists read by software from the paper's tables and supplementary files (Rummagene). Names were converted to human gene symbols, whatever the organism studied; row order is not kept.

Genes (378): AARS2, ABCD2, ABCF1, ABI3, ACAP1, ACAT2, ACOT11, ACSS1, ACTR5, ADA2, ADAP2, ADGRG1, ADORA2B, ADORA3, AFDN, AGTR2, AIF1, AIM2, AKAP1, ALS2CL, ANXA9, APOBEC3G, APOBEC3H, APOE, APOL3, ARFGEF2, ARHGAP15, ARHGAP25, ARHGAP30, ARHGAP9, ARHGEF39, ARL6IP1, ATP1A1, ATP6V1C2, ATP8B4, AXIN2, B3GNT7, BAG6, BCL2, BMP7, BTK, C16orf54, C1QA, C1QB, C1QC, C1R, C1orf162, C6orf136, CACNA1D, CAMK2N1, CARD14, CCDC24, CCL19, CCL5, CCNE1, CCR2, CCR5, CCSER1, CD1D, CD2, CD244, CD247, CD33, CD37, CD3D, CD3E, CD46, CD48, CD52, CD53, CD72, CD8A, CD96, CEP43, CILK1, CILP, CLCN2, CLDN3, CLEC10A, CLEC12A, CLEC12B, CLEC2B, CLIC2, CMKLR1, CMTM8, CNOT11, CNTNAP2, COL11A2, COL9A3, COPA, CPN1, CRTAM, CSAG2, CT45A1, CUL4A, CYP1B1, CYP2J2, CYSLTR2, DBX2, DDR1, DHCR7, DNAJC5B, DOK2, DPYD, EFNA1, EFNA3, EFNA4, ENTPD2, ENTPD6, ENTPD8, EOMES, EPB41L4B, ERGIC3, ESR1, ETS2, EVI2A, EVI2B, EVL, F11R, FAAH, FAM170B, FCRL6, FGFBP1, FLI1, FLT3, FOXP4, FUT3, FUT6, FYB1, GAB3, GABRA3, GAPT, GATA3, GBP4, GGH, GGTA1, GIMAP1, GIMAP4, GIMAP5, GIMAP6, GIMAP7, GIMAP8, GLIPR2, GMFG, GNB4, GNGT2, GOLT1A, GORASP2, GPR171, GPR174, GPR34, GPRC5C, GPSM2, GRAP2, GRTP1, GTF2IRD1, GTPBP2, GYPC, GZMA, GZMH, GZMK, GZMM, HAVCR2, HCLS1, HCST, HLA-DQA1, HMGCS1, HOXC12, HSD11B1, HSP90AB1, IDH1, IDI1, IGSF8, IKZF1, IKZF3, IL10RA, IL16, IL18BP, INHA, INSIG1, IRF2BP2, ITGAD, ITGAL, ITK, IYD, JAKMIP1, JUP, KCNIP1, KCNK15, KCNS2, KCTD3, KIAA1549, KLC4, KLHL6, KLK6, KLK7, KLRD1, KLRG1, KLRK1, KRT23, KRT6B, KRTAP3-1, LAIR1, LAPTM4B, LAPTM5, LCN12, LCN2, LILRA4, LPIN3, LRRC1, LSP1, LST1, LY86, LY9, LY96, MAD2L1BP, MAFB, MAGEA10, MAPK6, MCF2L, MFSD2A, MLXIPL, MS4A4A, MS4A6A, MS4A7, MSH5, MSMO1, MUC20, MYO10, MYO1F, NAA35, NAT9, NCKAP1L, NECAB3, NFS1, NFYA, NKD2, NKG7, NLRC3, NOL4L, NOTUM, NPAS2, OSBP2, OTUB2, OVOL1, P2RY10, P2RY13, P2RY8, PAK6, PANK3, PARVG, PCSK6, PCYT2, PDCD1LG2, PEDS1, PFKFB2, PI3, PIK3CD, PIK3R6, PIP4K2A, PLA2G2D, PLA2G4F, PLEKHG6, PLEKHO2, PNKD, PNPLA1, PNPLA3, PODXL2, POLR1C, PPARGC1A, PPP1R1B, PRAM1, PRKCB, PRPF40B, PRSS22, PRSS3, PTGDR, PTP4A1, PTPRC, PTPRCAP, PTPRF, PYHIN1, RAB33A, RAPGEFL1, RCOR2, RHAG, RHOH, RHPN1, RNASE6, RRBP1, RTP5, SAGE1, SAMD3, SASH3, SAYSD1, SCIMP, SERPING1, SFMBT1, SFMBT2, SH2D1A, SH3BP4, SHANK2, SHISAL2A, SHTN1, SIGLEC7, SIGLEC8, SIT1, SLA, SLA2, SLAMF6, SLC11A2, SLC25A25, SLC25A44, SLC26A6, SLC30A2, SLC67A2, SLFN12L, SNX18, SPATA2, SPN, SPTBN5, SQLE, ST8SIA4, STAU1, STX11, STX3, TAGAP, TASL, TBC1D10C, TBX21, TBX3, TCF23, TESPA1, TFAP2C, THEMIS, TIPE2, TLR7, TM6SF1, TMEM117, TMEM140, TMEM168, TMEM255A, TMEM273, TMEM63A, TMEM63B, TMEM74B, TNFAIP8, TNFSF13B, TNFSF14, TRAF3IP3, TRAT1, TRIM2, TRIM22, TTLL4, TYROBP, UBASH3A, UBQLN4, ULBP2, URI1, VAMP5, VEGFA, VIPR1, VWDE, WAS, WIPF1, WNK2, XCL2, XPO5, ZBTB7B, ZC3H12A, ZDHHC6, ZDHHC9, ZFP42, ZNF318, ZNF514, ZNF703, ZNF774, ZNF831
Column: CTM2-12-e1088-s002.xlsx-Sheet1-Supplementary_Table_S1_Genes_altered_in_G3_GCs_as_compared_to_G1_G2_GCs
Caption: TNM stage patients as compared to patients bearing lower grade/stage GCs (Figure 1C,D, Figure **S1**)  Tables S1‐S2  Click here for additional data file

Genes (359): ABCE1, ABHD14B, ABHD6, ABL2, ACER1, ACP4, ACTL7B, ACTR1B, ADAM29, ADGB, AGBL5, AGPAT3, AHR, ALAD, ALDH4A1, ANKRD54, ANKUB1, ARF5, ARHGAP18, ARHGAP4, ARHGAP42, ARID4B, ARL5C, ARSF, ASAP1, ATG4D, ATP11C, ATP12A, ATP13A3, ATP2B1, ATP6V0A4, ATP8B4, ATR, BAP1, BAZ1A, BDP1, BICD1, BOD1L1, BOLA1, C1orf105, C1orf87, C1orf94, C4A, C6orf47, C8orf58, CACNA1I, CACNG8, CAND1, CARD11, CBLB, CCDC42, CCDC71, CD1D, CD96, CDH22, CEP135, CERKL, CHMP7, CIB4, CIDEA, CLCA4, CLDN8, CLYBL, CNGB3, CNPPD1, CNTN4, COCH, CRCT1, CREBRF, CRNN, CRYBA2, CSAG1, CSTB, CTNNBIP1, CTXN2, DAO, DCP2, DDHD1, DDX60, DEDD, DEFA6, DEFB103B, DEFB4A, DHX36, DLEU7, DNAH5, DNAJC10, DNAJC12, DOCK11, DPY19L1, DYNC2H1, ECM1, ECSIT, ELOF1, EMB, ENPP5, ENSA, EOMES, EPGN, EPHA8, EPN2, EPS15, ERP27, ETNK1, EXTL3, EYS, F2R, F2RL2, F5, FAM181A, FAM25A, FAM25G, FAM3C, FAM81B, FAM91A1, FBXO47, FBXW5, FBXW7, FETUB, FNDC3A, FNDC3B, FNDC7, FRAS1, GALNT18, GALR1, GATA3, GET3, GHSR, GNS, GOLGA6A, GOLGA6B, GOLT1B, GPKOW, GPR78, GPX8, GTF2H2C, GTF2H4, GXYLT1, GYS2, HACL2, HADHA, HADHB, HAGH, HDAC11, HEBP2, HELB, HGF, HMCES, HOMER1, HS3ST6, HSPA13, HYAL3, IGF2BP2, IGFL1, IKZF1, IKZF3, IL17RC, IL33R, INTS9, IRAK3, IRF8, ITGA4, ITPRID2, JAK3, KBTBD13, KCNS2, KDM5A, KEAP1, KIAA1549, KLHL6, KLK5, KLK9, KLRC4, KMT2E, KRT222, KRT24, KRT3, KRT78, L3MBTL3, LAIR2, LDHB, LIN28B, LMAN1L, LRFN3, MAN1A1, MAPK3, MARCO, MET, MLF2, MLIP, MMD2, MMP10, MON1A, MON2, MORC1, MRGPRX3, MUL1, MVK, NAA15, NAIP, NEK6, NFKBIL1, NHLRC3, NMBR, NME8, NRBP1, NRTN, NT5C1A, OGT, OR2AE1, OSBPL9, P2RX5, PAG1, PALM2AKAP2, PAOX, PARP15, PARP8, PCARE, PCBP1, PCDH18, PCED1B, PDE3B, PDK2, PDLIM2, PELI2, PELI3, PFKFB1, PFN4, PGAM1, PGAM4, PHF14, PHF7, PIK3C2A, PLPBP, PMVK, POTEG, PPM1H, PPP2R5D, PRADC1, PRDM13, PRKACA, PRKD3, PRMT8, PRRC2C, PTPN20, PTPRB, PVR, R3HCC1, RAD23A, RASA1, RBM26, RBM27, RECQL, RESF1, RETREG2, RFNG, RHBG, RIF1, RMND5B, RNASE7, RNF167, RNF222, RNH1, ROS1, RTP1, RUNX2, SALL4, SAMSN1, SCAF11, SEC63, SEL1L3, SERPINB13, SFMBT2, SHH, SKIC3, SKIL, SLC18A3, SLC25A23, SLC30A7, SLC38A5, SLC39A10, SLC66A2, SLC6A11, SLCO1B3-SLCO1B7, SLFN12L, SLURP1, SMARCA5, SMARCAD1, SNX15, SOST, SPDYE6, SPMAP1, SPMIP8, SPNS2, SPOCK2, SPRED1, SPRR2F, SPRR2G, SRARP, ST6GAL1, ST8SIA4, STAT4, STK17B, STUB1, STX10, SUPT20HL2, SZRD1, TARP, TARS2, TAS2R19, TBC1D9, TCERG1L, TDRD9, TENT2, TERB1, TEX264, TFAP2B, TFEC, TGFBR1, TGM3, TGM5, TICAM1, TLR7, TMEM115, TMEM135, TMEM167A, TMPRSS11A, TNPO1, TOLLIP, TP53I3, TP53INP1, TRDN, TRIM17, TRIM35, TRIP4, TSEN34, TSPAN16, TSR3, TTI2, TUBA3C, TXK, UBAC1, UBE3A, ULK3, UQCRC1, USP15, USP38, WASHC4, WFDC12, WFDC5, ZBTB10, ZHX2, ZMAT4, ZNF215, ZNF224, ZNF395, ZNF587, ZNF761, ZNF8
Column: CTM2-12-e1088-s002.xlsx-Sheet2-Supplementary_Table_S2_Genes_altered_in_Stage3_4_GCs_as_compared_to_Stage1_2_GCs
Caption: TNM stage patients as compared to patients bearing lower grade/stage GCs (Figure 1C,D, Figure **S1**)  Tables S1‐S2  Click here for additional data file

Paper: PMC9561166
